Gene lists read by software from the paper's tables and supplementary files (Rummagene). Names were converted to human gene symbols, whatever the organism studied; row order is not kept.

Genes (45): INS TMEM60 HNRNPC RRAGD RAB1A TMED2 CANX MRPS33 SERINC1 NDUFA9 ARF6 TVP23B COMMD3 CACUL1 CSDE1 EIF3M ANAPC13 SDHB TMEM33 ATP6V1A SDCBP METTL5 IAPP HADH CCNI RPL3 FAM162A NACA NDUFB5 TXLNA EIF4A2 MAPRE1 PEBP1 HSPA8 HSP90AB1 SCGN JKAMP PSMD7 ACAT1 G6PC2 PFKFB2 SLC30A8 ANXA2 IRF2BP2 SLC39A9
Column: 41598_2017_Article_5266.nxml--Gene
Caption: expression of transcripts in sixteen genes among our α-cells (GCG, TTR, GC, TMEM176B, HIGD1A, GPX**3**)  In silico replication of unique β-cells upregulated genes reported in recent human non-diabetic islet single-cell studies8–11. Adjusted P-value corrected for 50 transcripts testedINSHADHPFKFB2G6PC2RPL3EIF4A2RRAGDHNRNPCIAPPCANXFAM162AACAT1TVP23BSERINC1ATP6V1ACCNINDUFA9SLC30A8NACATMEM60TMEM33SDHBCOMMD3METTL5SDCBPIRF2BP2SLC39A9HSPA8TMED2SCGNHSP90AB1JKAMPRAB1APSMD7CSDE1TXLNAARF6ANAPC13EIF3MPEBP1ANXA2MRPS33CACUL1NDUFB5MAPRE1

Paper: PMC5504042
